Paper: PMC11133462
Gene lists read by software from the paper's tables and supplementary files (Rummagene). Names were converted to human gene symbols, whatever the organism studied; row order is not kept.

Column: 41467_2024_47218_MOESM5_ESM.xlsx-CTRL_SBNO2_KD-symbol
Genes (181): IL2RA, CD14, INSR, AQP9, MAP4K4, TUBA1A, H1-2, CCDC152, POMT2, ADGRE3, LRP5, SLC45A4, CALU, PHPT1, ADGRE1, CDKN1A, SELPLG, MYO1B, RBP1, TLR1, TBL1XR1, SLC9A9, CABIN1, GBP2, SPP1, PTPMT1, BHLHE40, CXCL2, SLF1, ID1, C1QTNF1, SRPRB, AKAP6, BTN3A1, MT1B, PDIA4, CFB, FCGR1A, CSF1R, POU2F2, SMAP1, AKT3, C2, EMC10, DUSP4, CCL23, SUSD1, VWCE, SLC23A2, VMP1, GADD45A, TCF12, CHST7, MMP15, PIF1, ITGB3, MAMDC4, EMP1, LSS, WSB1, ABCB6, FABP4, TMEM119, PADI2, PAQR5, ACTA2, NECTIN4, ALOX15B, EVI5, PLK2, PLXNC1, DOCK10, ATP6V1E1, SLC25A1, FPR2, ARHGAP11A, NUP214, SLC12A8, ADCY3, CASS4, OPHN1, SLAMF9, TAMALIN, ABCC5, FGL2, SORT1, ITGA9, GBP1, SERINC2, C3, CTTNBP2, EDA2R, CTTN, SDS, ANKRD44, SCMH1, COXFA4L3, LAMP3, OSM, TUBA1B, GIMAP6, GZF1, LDHB, PHLDA3, TMEM38B, CCNG1, PHACTR1, MDM2, PLXNA2, SERPING1, PKIB, ITGA4, CD101, CYP1A1, TIMP3, CBFA2T3, SLC4A11, FN1, SPATA18, GPR84, HERC1, TOB1, LOC112267968, NLRP1, FRMD4B, CRK, ESYT2, AEN, ENPP2, DYRK3, P2RY1, TNIP3, CXCL3, MUCL1, SLC36A1, PTGS2, ADAMTS10, BCAR1, PLD1, C1S, CA2, NUP88, CD300E, INSIG1, KREMEN1, WDR1, CLEC5A, ENTPD6, FDXR, HTRA1, GM2A, MUC1, SESN2, CEBPZ, CA12, ITGB8, ECE1, MNDA, CLEC10A, CD70, SBNO2, EPHB2, VMO1, CCL22, C1R, BCL2A1, VNN2, ITGB7, FCHO2, NCAM1, GPX3, MCEMP1, CYRIB, NQO1, SECTM1, FAS, UCP2, TNFSF9, STX12, PALLD, CD180

Column: 41467_2024_47218_MOESM5_ESM.xlsx-IL-10_SBNO2_KD-symbol
Genes (668): ATG2A, NRP1, ANKS1A, MMP12, CBLB, FAM20A, STAT5B, IL3RA, DDB2, SLC2A3, FN1, POU2F2, RALGDS, CALU, HEG1, LDHA, ANKHD1-EIF4EBP3, SLAMF8, SHANK3, RNF217, TMEM119, C2, ZBTB20, TBC1D13, MARCKSL1, TSFM, PTP4A1, ETS1, UCP2, PDE4B, SMCO4, IFITM1, TIFAB, CTSC, EYA2, MT1M, IFFO2, CXCR4, CDKN1A, ACER2, ATP6V1E1, TUBB3, COXFA4L3, PER3, DCTN4, LPAR1, TMEM65, CYRIB, CRTC3, C3, CIT, TMT1B, NLRP3, CCND1, SLC43A2, FGL2, HSD17B14, LYST, TRIM9, FCGR1A, H2BC5, STK33, ZFP36L2, SLX4, JUP, LDHB, NUDCD2, SLC1A2, HTRA3, ZFYVE26, CLSTN3, MYO1G, METTL9, ID3, NASP, QPCT, ZBED1, FEM1C, THBD, LTA4H, DOCK11, HSBP1, VIM, VNN2, ETV5, GREM1, PANX1, TLE3, LMNB1, VMO1, PCNX2, BACH1, IL21R, IER5L, PLAAT4, FAM110A, KITLG, PCNX1, PDE4DIP, RNASE1, MAN1C1, RAB42, GK, FBLIM1, PRCP, CD72, MYO1B, AEN, SCN9A, EPS15, CEMIP, PDGFC, GSDMC, TRIM69, LGALS9, EEF1AKMT3, TNFRSF10B, POLR2A, SERPINB2, TRIM32, IFI6, TNFAIP8, RALA, ARL10, SESN2, DENND5A, H1-2, CCR1, LIMK2, VAV3, NNMT, SNX21, TNIP3, MMP2, SACM1L, BAG4, BHLHE40, GBP1, IL2RA, VOPP1, SLC7A5, CCL18, RCHY1, TANC2, SSH2, SLC2A9, GYPC, ERO1B, TXNRD1, MARCHF1, GM2A, RAP2A, MBNL2, PRELID1, IRF1, AGFG2, IGF1R, UBE2L6, ARF3, HVCN1, TSC22D2, ADAMTS15, MIIP, TRIM2, ATP13A3, PIM1, SLC25A1, HDAC6, LYSET, MUC1, HS3ST2, RBMS1, UQCC5, CD22, NSMAF, CD274, ITPR2, MUCL1, SRGN, CCDC88C, WDR1, LITAF, SPATA18, SOCS6, GPC4, CAPZB, IL7, ARNT, PLPP3, SERINC2, ITGA7, TRPV4, SLC9A7, CYGB, TRIM27, FGD2, SGK1, ATG3, MFF, RGPD5, S100A9, SDS, TOB1, GPNMB, TYMP, TGFBR1, CXCL10, ALOX15B, ANKRD22, PHPT1, SETDB2, ENTPD6, PROCR, WWC3, CYB561A3, P2RY1, FZD2, LAP3, CASP1, RGS14, MARCO, HDGFL3, SLAMF1, TUBB, CPEB4, CEACAM4, AIM2, SLC35E3, DUSP4, MC1R, NUPR1, ADA, PAPSS2, CCM2, CXCR2, CNOT12, CXCL2, PARP8, ZC3H3, SNX1, IDH1, PRPS2, ME1, PCNA, ATP6V0D2, TCAF2, PFKM, BBC3, PPARD, FES, TNFSF9, ACER3, MARCHF9, CPNE3, PMAIP1, CD7, PARP1, USP34, CTSZ, HCLS1, SEPTIN9, TMEM164, OMG, CYP27B1, MTHFD2, CASP5, MAP2K4, SPP1, LRP5, PTGS2, EDA2R, TNFRSF9, GBP5, CRYBG1, VGLL4, RANBP9, NCAM1, F11R, IL7R, LAMP3, NOD2, EREG, IFIT3, GCA, CES1, GGCT, TKT, ANTXR1, PALM2AKAP2, PDIA4, TNS3, PTGER4, ZNF385A, ST14, CERS6, PLAU, ADRB2, THBS3, LGALS8, ABCC4, PRR5L, BATF, CNNM2, ICAM1, ACOT2, JAKMIP2, NR4A3, TNFRSF6B, NOL4L, PTPN2, PICALM, CA12, SMIM14, ARAP2, SPRED3, ST6GALNAC2, NCF4, ADGRE5, ITGB7, ZFYVE28, LIN7A, ADRB3, CSF2RB, DPYD, ALDH3A2, SREBF1, CDC42SE2, MDM2, NES, CD93, NHSL2, SERPINB1, ARSG, FERMT2, TRIM16, TRERF1, LBP, RIOX2, FAXDC2, XPC, FRMD4B, CCL7, EVI2B, GPR155, FURIN, CCL2, TEAD4, ACSL1, CMIP, SLC12A8, CCL3, CXCL16, TUBA1C, TIFA, FAM13A, ZER1, TLR7, TUBA1A, SMIM3, PSD3, S1PR1, ISG15, H3-3A, ZDHHC20, APOL6, MVB12B, TMEM132A, SH3GLB1, ARNT2, PHACTR1, CCL22, NDST2, SGK3, AOX1, CD300LF, EMP1, ACSL4, ALDH1A2, CD70, SASH1, KREMEN1, SAA2, ARHGEF10L, SLFN5, HAMP, PDCD1LG2, PVR, HTRA1, DNAJB4, HDAC4, DNASE2, SECTM1, SAMD4A, CEMIP2, WSB1, MIER3, SOCS1, NECTIN4, CREM, DENND1A, LFNG, SYTL2, LRP12, LAD1, MCM5, C1QTNF1, UPP1, ATP1B1, TMEM176B, PSTPIP2, USB1, MLLT1, RNASE6, ZNF319, MS4A14, TUBA1B, PDGFRA, SLC2A5, SOCS3, FAM20C, VNN1, LPIN1, DUSP5, PPA1, ARG2, TTYH2, LTBP2, NIBAN1, TMEM158, EMC10, ATP9A, CXCL5, PSAT1, ADGRE1, JAML, PLD1, MCTP2, MYEOV, SLAMF7, TCN1, SLC9A9, CCNG1, PALLD, DAAM1, BCL2A1, CTSB, AGFG1, TWF1, TUBA4A, PLEKHO1, ITGB8, TDRD6, DESI1, APOL3, IVNS1ABP, PADI2, AHCTF1, FYB1, IFI44L, NLRC5, PTGR1, CDC50A, ARRDC4, SLC7A6, SIGLEC7, NBL1, SERINC5, VAMP5, ABLIM3, RAP1GAP2, DGKG, CYP1A1, OAS2, TRMT5, CCRL2, SCO2, TRIAP1, RBP1, ZFYVE16, APOBEC3C, TLK1, CALCRL, SHB, NAV1, RAB3IL1, BMP6, DSE, SIGLEC15, TMEM74B, TMEM106C, NBPF14, CDYL2, ARL4C, NBPF19, UAP1L1, NUDT16, ELOVL7, RGPD6, IL1RN, PLXNC1, TRAM2, CD47, MDGA1, CFB, MAP3K7CL, IKZF2, SIGLEC12, GASK1A, C1RL, GPR183, JAK3, LPL, RRM2B, PHGDH, ESYT2, ACSS2, GLIPR2, FDXR, SPART, VPS9D1, JMY, CBS, STAT1, KLHDC8B, APOL1, KIAA0040, ADGRL1, PDGFA, ITGAM, CMPK2, CHDH, HS2ST1, ITPR1, ITGB3, FAM107B, PAM, GPX3, SELPLG, F13A1, RND3, HERC5, RUNX3, PHLDA3, HYOU1, CIITA, CARM1, SLC16A7, FFAR2, PTPN1, NQO1, EEIG1, PLA2G7, PLK2, BRCA2, ZNF609, VWA1, CASP4, TMEM176A, PPARG, EDNRB, IRS2, ZMYND15, NR1D2, OLR1, ACE, CD14, PCK2, TSC22D3, PCM1, CDC42EP3, NAA25, AVPI1, NRSN2, ELL, FLRT2, CR1, CD53, PTPMT1, CHST7, HMGB3, COL9A2, THADA, DCHS1, TRANK1, HIVEP2, CD300E, CCL8, CD209, P2RY8, MNDA, TEC, ZFP1, PKIB, GPR65, PKD1L1, PLCB1, NBPF10, VWCE, B4GALT1, PSMB9, PYGL, TNFSF10, ARHGAP26, TNFRSF10C, CRK, BTG1, ENPP2, RASSF4, MGME1, SLC16A6, NRCAM, SNAPC1, SLCO4A1, ABCA5, BMP1, CEP164, DACT1, LILRB3, FZD5, ACTA2, SUSD1, SLC36A1, MAP3K20, STAB1, EPHX1, LHFPL6, AKR1C1, MTHFD1, ATP13A2, NCF1, MAP4K4, SGMS2, MS4A6A, WNT5A, SOAT1, TLR1, PGS1, BANF1, SORT1, H2BC4, IGFBP2, LMNA, POLH, LIMA1, SPRED1, GCNT1, EBF4, CCR7, KLHL24, CYTH4, MMP7, ADAM8, CD300H, SLC41A2, SAA1, MARVELD1, ACP5, GCLM, C1R, FAM8A1, CSF1R, GADD45A, GBP2, C4B, NSFL1C, CA2, CCL20, FAM47E-STBD1

Column: 41467_2024_47218_MOESM5_ESM.xlsx-LPS_SBNO2_KD-symbol
Genes (336): VIM, RHBDD2, CALU, STAB1, PADI2, XPC, POU2F2, ZBTB20, PYGL, SLC5A3, BACH1, FRY, IMPDH1, SDS, PPIF, NF2, MET, NR4A2, CES1, WDR1, RHCG, HCAR3, AVPI1, ETS2, PARP11, WSB1, VNN2, SLC1A2, SLAMF1, SPP1, LMTK1, C1RL, CD274, SLC2A3, TRIM16, TNFSF9, MMP12, ACOD1, FYB1, GCLC, ST6GALNAC2, RRAD, MAMLD1, C11orf96, TUBA1A, CPD, GPR157, TNFAIP2, CCL2, IL20, OLR1, MT1A, UCP2, PTPRO, SAA2, CALHM6, LILRB1, CRYBG1, C9orf72, RASSF4, PTPN2, APOL3, MYO1E, ODF2L, RASL11A, AEN, GBP5, GADD45A, TTYH2, UACA, ST18, RYR1, SMOX, SLAMF7, HEG1, SLAMF9, AIM2, LBP, CLCF1, PPP1R17, LRP5, S100A9, PHLDA1, ENPP2, SCARF1, LAIR1, PTGR1, BATF3, TXNIP, LYSET, ITGB7, NFIL3, RGPD5, GDF15, ACTB, CYRIB, TDRKH, TNFRSF18, APOBEC3H, VDR, PHLDA3, CSF2RB, SYDE1, FLOT1, ITPR1, TMOD1, GBP4, MUC1, GPX3, CISH, GBP2, ABTB2, C1S, PTEN, PCDHGC3, PSAT1, FAM20A, TGFA, GM2A, IL23A, HIVEP3, RBP1, IL19, PDCD1LG2, HBEGF, IGFN1, KREMEN1, SDC3, IL1R1, ACAT2, FGL2, TBC1D13, SGK1, MUCL1, MARCHF1, SLC25A1, NNMT, KMT5A, TARP, DPYSL2, PIM1, LTBP2, JAK2, DCUN1D3, MAP4K4, EHMT1, PLAU, SLC16A6, CCL17, FCGR1A, INHBA, SLC41A2, HAMP, IL1A, DUSP2, NR4A1, PDE4D, LPCAT1, AHR, CXCR4, LPL, TCHP, CXCL13, PANK3, SERPING1, ANO9, ARRDC3, EEIG1, PDE7A, CFB, CDKN1A, BAX, CR1, ID3, AKT3, PLOD2, VMP1, LHFPL6, CHST7, BBC3, VNN1, THBS1, MTHFD2, SPTLC2, SLC12A8, SMCO4, PNPLA1, HTRA1, CYP27B1, ENTPD1, CXCL6, TLR4, PTGS2, HCAR2, BNIP3, CXCL9, ITGAM, DHX57, TNS3, ADGRE2, SBNO2, SLC45A4, GOLGA8N, IFNLR1, SESN2, CSF1R, OSM, KANK1, TNFSF10, CAMK1D, EMC10, SNAI1, RRM2B, LDHA, CCL24, CCL1, BATF, PTPRC, RGS2, MNDA, FILIP1L, TRAF3IP3, VMO1, NRAS, PLXNA2, LRRC8E, GPR84, EREG, ECE1, ICAM1, SPATA18, CP, C2, SOD2, IL24, GSR, CCL23, CYGB, TGM2, DUSP4, CD47, TOB1, PTPRF, DENND11, FZD1, UBD, TMEM119, SLC16A10, PKIB, TRIM36, SMURF2, EBF4, FCHO2, RASGEF1B, ID2, ESYT2, ABHD17C, PIGV, MCTP2, FAM124A, CLEC10A, FN1, TNIP3, ITGB3, NAV2, HEY1, TNFSF8, RORA, PCNA, NECTIN4, PMP22, TUBA1B, DUSP6, CCL15, IL3RA, PLK2, MMP1, RPS6KA2, SAA1, HILPDA, MFSD2A, HIC1, TFAP2C, CCL22, CA12, NLRC5, CASZ1, C1R, ACSL1, IRS2, TCAF2, KIAA0040, STOX2, SEMA6B, NQO1, CA2, MRC1, CUL9, NT5DC2, PELI1, ITGB8, BHLHE40, UGCG, H2BC5, ETV5, LIMK2, ANKRD22, RAB20, CXCR5, ANGEL1, CSF3, MAP3K7CL, SERINC2, ACSL4, GBP3, TAMALIN, TLR1, MOB3B, NRCAM, CSF2, CXCL16, H2BC4, CLMN, SORT1, PGK1, TNFRSF6B, ACKR3, SUSD1, CTDSPL, MYEOV, CD70, C1QTNF1, MAP3K4, ARL4C, FDXR, ELOA

Column: 41467_2024_47218_MOESM5_ESM.xlsx-LPS_aIL10R_SBNO2_KD-symbol
Genes (285): CSF1R, STEAP3, PTGS2, ID2, FANCA, ADIRF, APBA1, ACE, GPR157, CXCR4, TLR4, TAMALIN, IQGAP2, NFIL3, CLDN12, LYZ, ITGB7, PLOD2, PIWIL4, SUSD1, CLMN, RORA, FAM20A, PMP22, P2RY8, MAP3K4, CLEC10A, CCL2, IL24, SERINC2, VNN2, SLAMF7, CREB5, NECTIN4, SLC26A1, FRMD4A, UCP2, EREG, CLSTN3, CA12, CCL1, H2BC5, FZD7, FRY, CXCL9, BHLHE40, NAAA, CXCL13, AHR, NR4A2, CCL15, FN1, SCARF1, TLR1, PTPRJ, SLC9B2, IGFN1, AEN, UACA, PERP, HIC1, ADGRE1, IL23A, MAMLD1, CR1, RNF213, NUAK2, ENPP2, ADGRE3, CHRFAM7A, XPC, COL23A1, TMEM119, C4B, NQO1, CLEC4A, CSF2, PTPN2, HERC6, GPX3, OSM, BAX, RRAD, APOBEC3A, EVI2A, FYB1, PTPMT1, PRKCB, TSPAN33, VDR, COL9A2, BBC3, CDKN1A, CAMK1D, RRM2B, H4C15, CCNG1, CD47, CNOT12, C1R, VAMP1, SNAI1, HCK, APOBEC3D, TKT, LHFPL6, DENND5B, SLC16A10, TOB1, SLC1A2, ZFP36L1, WSB1, PIGV, CRYBG1, PIGR, GIMAP1-GIMAP5, OSBPL3, TRAF4, WLS, FAM124A, RPS27L, PTPRO, DUSP6, FZD1, PHLDA1, CCL18, TRIM16, ITGB3, LYPD3, TXNIP, ADGRE2, ITGA4, MET, LIMK2, C2, DDB2, CA2, SDS, LIF, PNPLA1, LPCAT1, PLK2, TRIAP1, PLAU, MARCHF1, PELI1, PPFIBP1, ANKRD22, IL20, FDXR, NHSL1, SERINC5, BMP6, TGFA, DIAPH2, DCUN1D3, MARVELD1, GBP2, P4HA1, ARAP2, RETSAT, KDM3A, ID3, AVPI1, ITGB5, PTPRC, POLH, TNFRSF10C, SEMA3C, IRF4, TMT1B, GADD45A, CHD7, CXCR5, CST7, YPEL2, CD44, SERPING1, SLC5A3, DYSF, CD101, CD163L1, JAK2, SEMA6B, BATF, ETS2, C1S, NAV2, DCLK3, GBE1, MFSD2A, POU2F2, ZFP1, IL19, S100A8, S100A9, LBP, EMC10, ECE1, MAP3K7CL, IFNLR1, CYGB, MDM2, ACTA2, ACSL1, CD70, KANK1, CLU, HEG1, MUC1, CHMP1B, SBNO2, OLIG2, SESN2, INHBA, PTGER2, HIVEP3, FCGR1A, RASGEF1B, PALLD, CRLF2, FCGR2A, GIMAP7, MDGA1, HMG20B, FCGR3A, ETV5, VWCE, PCNA, ZMAT3, VAV1, LDHA, NR4A1, THBD, SMOX, GDF15, NCS1, PDE4D, WDR1, LHFPL2, KREMEN1, GM2A, TNFAIP2, CTSB, PHLDA3, DUSP4, TRIM36, RNASET2, CFB, RHBDD2, C9orf72, ITPR2, PDE7A, PSEN2, ITGB8, EDA2R, CD300LF, APOL3, THBS1, DPYSL3, ELOA, ABCA5, SERPINE1, MOB3B, MPC2, MPEG1, FCHO2, ENOSF1, RIPOR2, GBP1, PTPRF, H2BC4, CCL22, CALU, TYMP, AOAH, HBEGF, RHCG, STAB1, TNFSF9, TNIP3, FILIP1L, SLC25A1, VIM, SELENOP
